Gene lists read by software from the paper's tables and supplementary files (Rummagene). Names were converted to human gene symbols, whatever the organism studied; row order is not kept.

Genes (5): PALMD, NT5E, COL13A1, PAK6, SFN
Column: cddis2014176a.nxml--Gene
Caption: From them, PALMD showed the highest specificity to wt-p53 as well as to phospho-ser46 (**Table 1**)  Candidate genes induced by phsopho-p53 at ser46PALMDSFNCOL13A1NT5EPAK6

Paper: PMC4047856
